Paper: PMC7312229
Gene lists read by software from the paper's tables and supplementary files (Rummagene). Names were converted to human gene symbols, whatever the organism studied; row order is not kept.

Column: ijms-21-03988.nxml--Gene_Name
Caption: the two ends of a physical activity scale in their age class. Nine genes (**Table 6**)  Genes responsible of the wrong assignment of the ET subjects to their group (shaded genes are also in Table 5)HBEGFARRDC4ANKRD1IER5OTUD1XIRP1DDNMAOAXxbac-B476C20.17
Genes (8): ANKRD1, ARRDC4, DDN, HBEGF, IER5, MAOA, OTUD1, XIRP1
